Source: Rummagene, which extracts columns of genes from supplementary tables. Genes are given as human symbols even where the study used another organism, and not in the table's order.

Genes (11): CER1, FOXA2, FOXF1, FOXJ1, GSC, MIXL1, NOTO, SHH, SOX17, TBX6, TBXT
Column: cells-09-00509.nxml--Gene
Caption: Statistical analysis relative to Figure 4C. A two-way Anova test was performed across all the conditions at day 2 and day 5. * p-value < 0.05. x indicates missing p-values due to absence of gene expressionSustained 3 μM CHIRT48 h 3 µM CHIR vs. 24 h 3 µM CHIR + 2 ng/mL ActA48 h 3 µM CHIR + 2 ng/mL ActA vs. 24 h 3 µM CHIR + 2 ng/mL ActAFOXA2SHHGSCCER148 h 3 µM CHIR vs. 24h 3 µM CHIR + 2 ng/mL ActA48 h 3 µM CHIR + 2 ng/mL ActA vs. 24h 3 µM CHIR + 2 ng/mL ActASOX17MIXL1TBX6FOXF1FOXJ1NOGGINNOTO

Paper: PMC7072849
